Paper: PMC11618697
Gene lists read by software from the paper's tables and supplementary files (Rummagene). Names were converted to human gene symbols, whatever the organism studied; row order is not kept.

Column: 41467_2024_54354_MOESM4_ESM.xlsx-Hut78_shCDK9-2_477-Unnamed_0
Genes (476): PRR5-ARHGAP8 PDE2A MAPKAPK3 NRN1 RNF112 CD151 MVD RAP1GAP FAM162A CDK9 NUP62 SELENON CD86 LTBP1 NRROS AIRE GOLGA8A CREB3L1 EPAS1 C1orf21 CT45A3 HOXC8 APBB1 CD70 FAM171A1 CSF2 UBAP1L U2AF1 MYL6 TFRC PJA1 SDC3 CTSW MCTP2 TCEAL8 PON2 RADIL S100A6 TBC1D17 ACSS2 MEGF11 SLC44A3 ENC1 ADORA2A PHF19 CHST2 IKZF4 NHSL2 APOBR JPT1 FBXO45 KRT5 RUBCNL SDK2 TBC1D16 SH2D4A NPIPA2 RBPJ IGFBP2 RALGPS2 EBI3 DTX2 MGAT3 VIM SYNM NRP2 PTK2 HLA-DRB1 P4HA1 NUDT12 PLAUR LRRC26 SNX33 SLCO2A1 ESRP1 CPS1 SERPINE2 SH3BGRL3 GOLGA6L9 MATK MVP ATP7B HNRNPM TPD52 ZBTB32 BEND4 TTLL6 VNN2 EPHB6 CCDC141 STYK1 KRT79 METTL1 SLC25A10 ENPP2 BUB1 SGK3 CCNE1 CHST15 SIRPA AFAP1 POLR2L NEK7 REM2 CASTOR1 INAVA ELK3 CDH26 TMIGD2 RAB25 STIMATE-MUSTN1 CDC20 KLRC3 ITGB4 ST3GAL4 EPB41L3 NCF4 FLNA P2RX7 GSAP PAIP2B PECR INSM1 DUSP4 HOXC9 ITGB7 TNXB IRF5 LAX1 ANKS6 INPP1 INSR KRT80 TIMP1 DMD MLLT11 ZP3 NHSL1 SAT1 ALDH2 SHTN1 SHROOM3 CTSH NDUFAF8 IL9R ANXA8L1 MYT1 AUTS2 ARHGEF18 MMP7 NME1-NME2 SLC43A1 SERPINF1 SUCNR1 ELOVL6 HMCN2 TLL1 ABCG1 NEK3 BCLAF3 ITGAX RAD21L1 CACNA1G APOBEC3B WDR1 SORBS3 KCTD15 PTCH1 FGF17 SULT1A4 TMSB10 DDX4 TP63 HLA-DPB1 CEACAM19 GCNT1 BCL6 TNFRSF11A ZFYVE28 PLAU NRG2 MTCL1 RDH10 DPP4 PPP1R1B TMEM120A AGRN PILRA MYO1F PLEKHA5 ZBTB7B JCAD DHFR2 DTX4 PRSS57 NTRK2 CPM ZDBF2 FGL2 GSTM2 ANXA5 KCND1 ANKRD29 CLDN1 ATE1 LMO4 ALDOC ID3 KIF27 MRM1 CELSR2 ABTB2 BTG4 GGT7 HTD2 TLR9 INHBC HBEGF NTM HLA-DMB FZD1 LRATD2 PDE4B HSPA1A ENO2 ANXA6 HLA-DPA1 MAP7 ADGRG5 LGMN CD79A PSMB3 PXN P2RX4 MTERF2 AHR KRT8 BAMBI KLF7 DDI2 SLC35F3 MRPL57 MS4A7 NQO1 ITGAM C1orf115 KDM7A BAZ2B EEF1A2 CAMSAP3 MS4A1 ARRDC4 LSP1 TMTC2 AHNAK PYHIN1 BST2 TSPAN4 PDE6G ATP5MK VEGFA RCN1 RGL1 FOXA2 TMPRSS3 TCTA FAR2 ARHGEF39 BMP2K KLF12 PIGR SV2A FGFR4 ELAPOR1 STAM ID1 RTN2 NIBAN2 ALPK1 JUN ATP8B4 SLC23A1 KCNH2 MLF1 BCAS1 KCTD21 LY9 LHX2 CCDC9B CRIP1 BTG1 TCEA1 SAPCD2 FLRT3 KLRC4 PTGER2 MATN4 NTNG2 CD63 GAS2L1 SNX10 CCDC92 PTPN20 IL10RA FBN1 TPM4 LAT2 PLAAT3 CMPK2 SNAP25 VAV3 HLA-DRA DMTN EPN2 CSTA INPP5K GNMT COMMD3-BMI1 ISOC2 FUS STAR ZNF395 PIGW HLA-DMA ZC3HAV1L RBM14-RBM4 CTTN EVPL HSH2D NR5A1 EMC8 ARHGAP26 CNR2 CERCAM CKM CAPG IL32 SNRPF TMEM269 WNT11 FCER2 IL17RD DUSP6 ITGA1 FAM184A IMPACT ESPN GLB1L3 STXBP6 IL7R TGM2 ZDHHC23 SCPEP1 NACC1 TSPAN32 HSP90AB1 MYO1C ACVRL1 PNMA2 STS SPOCK1 ARHGEF3 CDON FGD2 RORA RAB43 LZIC C21orf91 PLEKHA7 CAPN2 GRHL1 BMP2 SSC5D PLAG1 IL2RB SMARCD3 LAMA3 EPB41L1 RBCK1 CAMK1D ECHDC2 SEL1L KCNJ16 MICAL2 F2R NME1 ASCL4 JSRP1 ANKRD27 POU2F3 RIPOR2 AFF2 SH3BP5 TLR6 NCR3 NEO1 CPNE2 TGFBR3 F2RL3 PTK7 SH3TC1 SRCIN1 CD248 CABLES2 GPI ZNRD2 SFT2D3 SKAP1 GP1BA CLMN PRR13 CLDN16 PGBD3 NSMF RNASET2 CIDEB GOLGA8B HMX3 BOLA2B IGLL1 PNKD CDC42BPB PCNX2 FGD1 QNG1 RGPD6 TESC RARG SYCP2 PFKFB4 PAK1 NFILZ SGK1 KCNC3 H1-0 MTSS2 VIL1 FZD3 SPRY4 SHANK1 SH3YL1 GRIP2 GOLGA8G ELFN2 MRPL53 ASL HRH2 CHCHD10 GDAP1L1 LOXL1 PTPRF HIVEP3 H2BC9 NECTIN2 SPON2 ZNF516 BLVRA MEF2A PLEKHG3 PER3 IZUMO4 DHRS2 ELN ZDHHC11B SMIM10L2A PDLIM5 RIPK1 DUSP9 SRXN1 DOK7 SLIRP LAMC1 HLA-DRB4 MLXIPL BACE2 PPP1R15A

Column: 41467_2024_54354_MOESM4_ESM.xlsx-Flavopiridol-Unnamed_7
Genes (36): KIF20A TUBB3 FSCN1 TUBB4A CFTR SERPINB6 SLC14A1 SRD5A3 KPNA2 ENDOD1 AGBL2 FASLG EPHB2 EFCAB3 GABARAPL1 SMIM24 HRNR PLK1 GALNT6 CGN PTGS2 AKAP5 LDLRAD4 PTTG1 DNMT3B HSPE1 TBC1D3C HSP90AA1 CCDC191 IRF4 ID2 ACAD11 HLA-DOA SRGN UGCG CDCA3

Column: 41467_2024_54354_MOESM8_ESM.xlsx--Hut78--Unnamed_1
Genes (640): ALKBH6 LDHA FARSA CPS1 SPTAN1 KRT2 GALK1 ABL2 ZKSCAN1 ZC3H13 TRAFD1 ATP5ME ARHGAP45 EIF4H DHX9 ZNF202 GRAP2 HSPA8 OBI1 RBM15B CDK7 RPS14 NELFE RPL35A HRNR DAZAP1 RBM6 MDH2 CNOT2 SEC61B ANKUB1 ENO1 H4C1 RPL9 MYBBP1A MARCKSL1 PHB2 TNRC6A YWHAZ RPL10 RPS27 SLC44A1 SIK3 MYL3 GAPDH CALU RPL27 AK2 MED1 HNRNPM RPS2 RPL7A HNRNPAB TRIM21 MEPCE EMD HNRNPU PTPRC RAB9A LATS1 CCNT2 ALDOA PIGK RPL4 DCD PRKCSH NOL8 YWHAG EEF1D XRN2 CNOT3 TAGLN FOXJ3 DUT RPLP2 UTP23 STK26 TFG PDIA6 SNX27 ARMC10 NUDC MCM7 S100A4 ERP29 C4BPA EHMT2 TPD52L2 TUBB DDX3X COPB2 ARK2N DKC1 PELP1 CAMTA1 CCDC107 RPS25 BLVRA STAP2 MCM2 H1-5 FAHD1 ABHD6 ATP5F1D CNOT12 ARL6IP4 AFDN SRRM1 AMBP PANK2 IFI16 PTMA PDCD2 ARG1 RPL3 EEF2 CLIC1 ATP5F1B MKI67 ANXA5 DNAJC13 DDX21 DPF2 RPL18 RPL13A RPS4X APOB FGA LMNB2 TRIM33 PPIB DNAJC8 KIF1B PTGES3 CCNT1 RRAGD VWA5B1 DOCK2 NCAPH2 MYH10 HP HNRNPA2B1 HSPD1 YWHAB MYL1 ANKRD7 RPS28 ZC3HC1 ARHGEF2 ARAF DOCK1 OTUD4 FUS LARP1B ELF1 AMPD2 SRSF7 SNRPD2 RPS20 PTMS ABR KRT18 DNAJA2 PCMT1 CAPRIN1 PRDX1 KNG1 MCMBP PHGDH TERF2IP POF1B MUC12 RPL10A TWNK AGK CALR PDCD5 MBD5 KRT6B SASH3 FLG2 CSDE1 PNN CD44 DNAH10 LRRC36 KRT72 EFHD2 ARHGAP30 MCM4 RPS11 LGALS1 EXOC5 ITIH2 ZNF609 LDHB TNS4 PPFIA1 SUB1 BAIAP3 HNRNPDL LMNB1 NFATC2 UXS1 TPI1 HSP90AA1 NUP214 MAT1A RAX2 APOC1 PGK1 DSG1 RPL31 RAB3A LARP4B XIRP2 PSMA3 ABI3BP PKN1 TBC1D5 H1-4 CASP14 PCNA SSBP1 NRBP1 CEP350 PDCD4 EEF1B2 THRAP3 AMBRA1 SGO2 LRPPRC TCAF1 KRT13 PRP4K RPS6KA3 SHANK2 COPA CKB GC YWHAQ CYB5B FASN ZRANB2 HSPH1 TPT1 ARF4 RASAL3 HNRNPD CFL1 MCM5 NUP93 TBC1D2B EIF4G1 NUMA1 MYL6 PPIA PLEC SCNN1D RIF1 ISYNA1 BCAT1 PSMD6 DDX17 KRT14 KRT10 PLCH1 DSTN GBF1 SRPK2 LAMP2 FYN KRT8 ALB DHX57 CHCHD2 FNBP1 SETDB2 LRRC59 SENP1 GCSH NUP98 SLC5A9 SRSF9 ERLIN2 LMNA TERF1 ELAVL1 KRT5 ASAP1 ANKRD34C MIF UBR4 CAT ZFHX4 VIM ZNF148 RNF111 S100P ATP5PF LRRC43 ELK3 TCOF1 HRG SLC25A22 ARID1A STK10 PDZD2 MCM6 GFPT1 FRY SETD2 TMPO SURF6 TPX2 ZFP62 MTHFD2 FLNA TCF12 PKM NMD3 TUBA4A NOP2 CD200R1L CHAF1B DST CARMIL2 CWC25 ATP8A1 SCAMP3 MSH6 GUCY2C USP24 JMY NTRK2 SRRM2 LARP7 PRPS1 DCHS1 GTPBP10 ATP2A3 PUM2 BASP1 MEIOC RPS21 RAN CANX LUC7L2 SMG9 AFF4 APOA1 TBC1D15 UBE2M TF ANKS1A APOA2 SRSF6 PCF11 DARS1 IWS1 ZNF318 AHNAK KTN1 AHSA1 ITIH4 S100A11 SERBP1 CLTC COMT NUCLEOLIN FGB HSPB1 ZNF827 DCTN2 LIMK1 HSPE1 BCLAF1 CMPK1 HSPA5 HDGF TPM1 PSAP AGO2 PFN1 FAU NMT1 HMGB2 NES PARN CDYL2 CAD ORM1 TBXT DPM1 TLE3 TXN HEXIM2 C5orf34 TRAF1 FHL2 KMT2D PFAS TRA2A SLC16A1 PRRC2C SYTL3 AOPEP CHADL HNRNPA3 LSM14A P4HB RAD18 CREBRF ELL2 COX5A SCAMP2 WRNIP1 TMEM9 ZNF219 CKAP4 HSP90B1 PRRC2B CDK12 SRSF1 SCAF8 ATP5F1A ARHGAP17 RAD9A INTS1 FLII SHKBP1 SOD2 F2 NPM1 CTU2 TMSB4X RPL15 DDX51 TTR RPS19 BSG ABCC11 ATXN2L SYNE2 SAFB PSIP1 ZNF574 TAGLN2 FGG KHDRBS1 SCN11A H1-2 CDH24 SERPINA3 EEF2K SMARCA4 ANP32B MACROH2A1 CCNY KRT35 SNRNP200 PRDX6 LIG3 MAP4 IVNS1ABP PPHLN1 RPS6 REEP4 PEG3 DSP NCAM2 SLU7 A2M RPL11 TRA2B RPTOR LRRC56 SERPINC1 PCBP1 MCTS2 HNRNPA1 KLB SLK EYA4 YWHAH GRIPAP1 TCP1 KRT17 ZYX KRT6A RPS18 LZTS1 G3BP1 DTX3L FSHR LEO1 SLTM NOLC1 SCRIB KIF20B EDC3 DDX5 SLC26A2 REV3L FMNL1 SLC38A1 COIL SH2D3C FERRY3 RBM25 CLU HBA1 MLF2 YY1 HNRNPK KHSRP MATK TFRC JPT1 DELE1 AMFR JUP LIG1 HNRNPH3 NMS KLLN NUFIP2 UTP14A SLC25A5 RPS3 RBMX2 DDX20 SPATA31A5 MCM3 CDK9 IGF2BP1 FABP5 SPN CTPS1 THAP4 SNIP1 RPS13 APOC3 NASP CARD6 DDA1 SNCG FEN1 ZC3H18 SERPINA1 SRSF10 PAXX TSPOAP1 TPM3 DPYSL2 PCNT PCBP2 EIF2S2 SLC27A3 SSB ERH PDHX NLRP6 DENND4A KRT9 HSPA9 NOL6 TMEM200A HBB IZUMO4 NFKB2 PDIA3 RPS12 RPS16 KAT7 ASXL2 SGPP1 KRT77 SLC3A2 TOE1 ZNF529 CDC5L GOLGB1 BAG6 RBM15 ZNF157 RACK1 EXOSC9 CRYZL1 EIF2B5 SET STIP1 GTF2F2 IFI44L GMPS TUBB4B GRPEL1 BRAP ACTB MAMDC4 SRSF3 FUBP1 HSP90AB1 ZNF654 YWHAE ZNF350 RTCB SCARB2 TPM2 VAV2 PRDX5 SF3B2 CD63 KRT80 C1QBP ACSL1 KRT16 AHSG PSMD9 NHERF1 CNEP1R1 TUFM FLOT2 KRT33B RCSD1 APOA4 SANBR HPX PDS5A FSIP2 HYDIN C3 BAZ1B CALML5 ALG3 KRT1 DSC1 YBX1 CDC37 EWSR1

Column: 41467_2024_54354_MOESM9_ESM.xlsx-Annotation-Supplementary_Data_7_List_of_differentially_expressed_genes_DEGs_and_GO_analysis_of_RNA-Seq_data_from_HH_and_Hut78_cells_upon_ATRA_treatment
Genes (451): PANX2 NOC4L ANKRD10 PPARGC1B SEC14L1 OPTN NPIPB15 BHLHE40 IMPA2 TRAP1 SOX5 SLC41A1 SLC35E4 MAP3K8 ZP3 SMPD1 PLIN4 CXXC4 HLA-DQA1 TFEC RNF19B TSKU GPR137B CD55 PNO1 LOC102723996 SLC48A1 PRRT3 BTG1 HAUS7 REC8 TVP23A APOBEC3B FOXC1 BTN2A2 RPAP2 HLA-F PINK1 HIC1 GBP3 ZNF70 PGPEP1 HLA-DPA1 PRR7 TLE6 AAK1 CMSS1 SNAP23 ZFP36L1 CD74 RRBP1 CD53 PIK3CG MYRF RAPH1 NOTCH2NLA CTH STAT3 HLA-DRB1 GIPR IRF9 SLC7A5 SOBP STRA6 ANKRD33B POLR1G GUSB PTGER4 NFAT5 NUFIP1 PLP2 NR1D1 DDIT4 STING1 GPR132 CASQ1 NBPF10 KCTD12 TRIB2 ACOT7 PHB1 SLC26A11 RGL1 PLEKHG1 MAN1A1 EHD1 GPR171 ENTR1 ADORA2B LMNA EFHC1 SLCO4A1 PLAAT4 FLVCR2 ICAM2 TBCEL SMG6 ADAMDEC1 MOB3C FURIN CUX1 ITM2A YPEL1 GLIPR2 PARP15 SHFL CCNDBP1 ISYNA1 SUSD1 IRX5 GPR155 ZFP69B PDCD2L CABLES1 VIM DOK4 ITGB7 ZBTB20 LCAT ULBP3 SKAP2 NT5DC3 CD82 SELL CDK5R1 SPDYE2 DNAJC18 GFI1 GNB1L LPAR2 UGCG TP53INP1 UBE2J1 CD83 GPR18 GOLGA8N SP140 GOLGA8M ZNF827 SAMD9 TSC22D3 GSAP FCRL1 NRBP2 OSM SLC27A5 LFNG KLHL6 IER5L HLA-DPB1 GCSAM TERT DENND6B TBC1D3L HOXA1 NR5A2 GALM ENO3 NEXN SLC39A14 KCNAB2 AGFG1 C1RL ZSCAN9 AFF2 SCX HLA-E FLNB CCR5 TSPAN14 SUSD6 HLA-DRA C20orf204 FSTL3 HIPK2 HIVEP3 NDUFAF4 PLXNB2 MACF1 DNAH1 CCNG2 DNLZ PRAM1 ALG14 PRDM1 ATP1A4 MYEF2 NOTCH2NLB BMF ERVW-1 NBPF12 TUBB3 ERV3-1 NEDD9 PIGY PARP14 SEPTIN3 ST3GAL4 INPP1 H2AC6 MCTP1 TPMT BCL3 HLA-A GPR68 SEMA3G TNFSF10 SDC4 DDN RESF1 OTUB2 TLCD4 STS GIT1 VDR PHC1 JUNB ENPP2 EPSTI1 MSANTD1 APOBEC3F TMEM106A SAMD9L ABCA2 MST1 LOC102724159 ADA2 ARHGEF3 CFLAR LSP1 HOXA5 SLC44A1 C4orf50 TK1 ACTR3C ATXN1L MCIDAS MVP HIP1 TESC PLPPR2 ULBP1 ALOX5AP NTHL1 YPEL5 LY9 NECTIN1 RNF207 GNRH1 SLC25A35 CCDC121 CYBA APOL1 TMEM135 ATP2A1 CALCOCO1 KLF2 B4GALT2 FAT1 TECPR1 ABHD17C SCRT1 CYTH1 PLEKHM1 GNAO1 HLA-DOA EXTL2 GBP4 TMEM177 EEF1AKMT4 CASP9 DNAJC5B MUC1 ATXN7L1 REM2 SELPLG LZTFL1 MDK TMC6 TP53INP2 PRDX1 AMZ1 DNASE1 EVI2B RRP9 C1QTNF6 LGMN HAGHL SMIM14 HDAC7 CHRM3 EBI3 ICAM5 ABLIM1 TRIB1 KCNH4 RNF122 RBKS DUSP4 NCF4 HIF1A PDCD4 KLHL24 APOLD1 UPP1 FAM110A ZNF621 ALPK1 ITPKA HLA-C IZUMO4 CREB3L3 ZNF780B POLR3G APOL4 PRDM8 ZC3H11D KANSL3 NBPF14 HLA-DMB AIM2 ZFHX2 TXNDC11 SRI SLC12A4 SERPINB1 RAB37 SESN1 GPR35 RGMB CFAP44 TMEM156 AARD PLCG2 SAPCD2 LMNTD2 CD58 KAT6B IL2RB FKBP4 TP53I3 CREBRF CTSO WDR4 ITGA4 TRIM66 NAB2 COL9A2 MT1X PLD6 ABHD4 GLIPR1 JAKMIP1 SP140L PTCH1 ERAP2 BTN3A1 RBPJ HEBP1 PHF21A TIAM2 CIITA SPTBN1 LYAR RBM20 SHB ASB2 FAM117A LAMA5 MAST4 ARHGEF25 NPM3 PTPRF CCDC141 HDHD5 ABCD1 CRYBG1 CLSTN3 ANKRD13B CAMK4 PIM2 ATP8A1 NOTCH2 CALHM2 PAM16 ERO1B B3GALNT2 VCAM1 MXD1 SLC14A1 ZNF66 SRCIN1 SNX29 SLC25A30 KHK EPDR1 ISG20 APOD APBB1 GLDC ITGB1 CADPS ODAD1 ABCC9 NRIP1 F12 MCL1 RGS9 DUSP5 EVI2A TBC1D3G FAM89B TUBA4A GOLGA8R PXYLP1 DMGDH EHBP1L1 HCN2 SAT1 C1orf21 NDUFAF2 ITGAM SLF1 SLC38A5 POLD4 ULBP2 MBD5 KLF11 ADA SLC25A24 CCR7 KLF13 TTN AMPD3 ZMAT1 SGSH PMAIP1 ZSWIM8 SEC31B SREBF1 WDR45 CMTM6 SH2D3C IRF1 HLA-DMA MYO1G NFKBIZ ADAMTS13 ARHGAP31 HNRNPLL IGSF9B
